Paper: PMC6781720
Source: Rummagene, which extracts columns of genes from supplementary tables. Genes are given as human symbols even where the study used another organism, and not in the table's order.

Column: ol-18-05-5033.nxml--Target_gene
Caption: which encode two key adapter molecules downstream of Toll-like receptors (TLRs) and cytokine receptors (**Table I**)  Targets of microRNA-146aEGFRTRAF6, IRAK1IL-8, CCL-5IRAK2IL-6KDM2BCOX-2, FLAPFADDStat1ItchICOSNumbCFHHNF1αBRCA1HAb18G
Genes (9): IL6 ICOS KDM2B FADD BRCA1 EGFR BSG IRAK2 CFH
